Paper: PMC11391485
Source: Rummagene, which extracts columns of genes from supplementary tables. Genes are given as human symbols even where the study used another organism, and not in the table's order.

Column: Table6.xlsx-df_irea-C1-Cytokine; Table7.xlsx-df_irea-C2-Cytokine; Table8.xlsx-df_irea-C3-Cytokine
Genes (51): C3 C5 CD40LG CD70 EGF GDNF HGF IGF1 IL10 IL11 IL13 IL15 IL17A IL17B IL17C IL17D IL17F IL18 IL19 IL2 IL20 IL21 IL22 IL24 IL25 IL27 IL3 IL31 IL33 IL34 IL36RN IL4 IL5 IL6 IL7 IL9 KITLG LIF OSM TGFB1 TNFSF10 TNFSF11 TNFSF12 TNFSF13B TNFSF14 TNFSF15 TNFSF18 TNFSF8 TPO TSLP VEGFA
